Paper: PMC8940898
Source: Rummagene, which extracts columns of genes from supplementary tables. Genes are given as human symbols even where the study used another organism, and not in the table's order.

Column: 41525_2022_296_MOESM1_ESM.xlsx-S1_seg_r2-geneid; 41525_2022_296_MOESM1_ESM.xlsx-S1_seg_r2-genename
Caption: Based on the estimate from JTI, the segment explained up to 24.6%, i.e., for FYCO**1**  Supplementary_tables
Genes (25): ALS2CL, CCR1, CCR2, CCR3, CCR5, CCR9, CCRL2, CDCP1, CLEC3B, CRIPTO, CXCR6, EXOSC7, FYCO1, LARS2, LIMD1, LRRC2, LTF, LZTFL1, SACM1L, SLC6A20, TMEM158, TMEM42, TMIE, XCR1, ZDHHC3

Column: 41525_2022_296_MOESM1_ESM.xlsx-S2_seg_full_r2-geneid; 41525_2022_296_MOESM1_ESM.xlsx-S2_seg_full_r2-genename; 41525_2022_296_MOESM1_ESM.xlsx-S11_UKB_blood_traits-gene; 41525_2022_296_MOESM1_ESM.xlsx-S11_UKB_blood_traits-gene_name; 41525_2022_296_MOESM1_ESM.xlsx-S13_UKB_binary_traits-gene; and 1 more
Caption: Based on the estimate from JTI, the segment explained up to 24.6%, i.e., for FYCO**1**  Supplementary_tables
Genes (24): ALS2CL, CCR1, CCR2, CCR3, CCR5, CCR9, CCRL2, CDCP1, CLEC3B, CRIPTO, CXCR6, FYCO1, LARS2, LIMD1, LRRC2, LTF, LZTFL1, SACM1L, SLC6A20, TMEM158, TMEM42, TMIE, XCR1, ZDHHC3

Column: 41525_2022_296_MOESM1_ESM.xlsx-S4_JTI_B2-gene; 41525_2022_296_MOESM1_ESM.xlsx-S4_JTI_B2-gene_name; 41525_2022_296_MOESM1_ESM.xlsx-S5_JTI_A2-gene; 41525_2022_296_MOESM1_ESM.xlsx-S5_JTI_A2-gene_name
Caption: Based on the estimate from JTI, the segment explained up to 24.6%, i.e., for FYCO**1**  Supplementary_tables
Genes (28): ALS2CL, CCR1, CCR2, CCR3, CCR5, CCR9, CCRL2, CDCP1, CLEC3B, CRIPTO, CXCR6, EXOSC7, FAM240A, FYCO1, LARS2, LIMD1, LRRC2, LTF, LZTFL1, RTP3, SACM1L, SLC6A20, TGM4, TMEM158, TMEM42, TMIE, XCR1, ZDHHC3

Column: 41525_2022_296_MOESM1_ESM.xlsx-S6_MR_B2-geneid; 41525_2022_296_MOESM1_ESM.xlsx-S6_MR_B2-gene_name; 41525_2022_296_MOESM1_ESM.xlsx-S7_MR_A2-geneid; 41525_2022_296_MOESM1_ESM.xlsx-S7_MR_A2-gene_name
Caption: Based on the estimate from JTI, the segment explained up to 24.6%, i.e., for FYCO**1**  Supplementary_tables
Genes (16): CCR1, CCR2, CCR3, CCR5, CCR9, CCRL2, CRIPTO, CXCR6, FYCO1, LRRC2, LTF, LZTFL1, SACM1L, SLC6A20, TMIE, XCR1

Column: 41525_2022_296_MOESM1_ESM.xlsx-S8_pi_c_B2-geneid; 41525_2022_296_MOESM1_ESM.xlsx-S8_pi_c_B2-gene_name
Caption: Based on the estimate from JTI, the segment explained up to 24.6%, i.e., for FYCO**1**  Supplementary_tables
Genes (13): CCR1, CCR2, CCR5, CCR9, CCRL2, CXCR6, FYCO1, LRRC2, LTF, LZTFL1, SACM1L, SLC6A20, TMIE

Column: 41525_2022_296_MOESM1_ESM.xlsx-S9_pi_c_A2-geneid; 41525_2022_296_MOESM1_ESM.xlsx-S9_pi_c_A2-gene_name
Caption: Based on the estimate from JTI, the segment explained up to 24.6%, i.e., for FYCO**1**  Supplementary_tables
Genes (12): CCR1, CCR2, CCR5, CCR9, CCRL2, CXCR6, FYCO1, LRRC2, LTF, LZTFL1, SLC6A20, XCR1
